Source: Rummagene, which extracts columns of genes from supplementary tables. Genes are given as human symbols even where the study used another organism, and not in the table's order.

Genes (10): PSME3, POLE4, PIK3R3, EGFR, SMARCD1, SPATA2, IRS2, NXT2, HPCAL4, RSBN1
Column: 42.nxml--Gene
Caption: the comparative threshold cycle method. The primers used for target genes are listed in **Table 1**  The primers used for target genesIRS2NXT2Rb1RSBN1PSME3PIK3R3POLE4SPATA2HPCAL4EGFRSMARCD1miR-7

Paper: PMC3530778
